Paper: PMC6280757 (part 2 of 2)
Source: Rummagene, which extracts columns of genes from supplementary tables. Genes are given as human symbols even where the study used another organism, and not in the table's order.

Column: supp_gr.240390.118_SupplementalTable7.xlsx-flu_16_PCs_matched_84-gene
Caption: Supplemental Material
Genes (1665): AAGAB AAK1 AAMDC ABAT ABCA7 ABCC5 ABCD4 ABHD12 ABRACL ABRAXAS2 ABTB2 ACADM ACAP2 ACAT1 ACCS ACER3 ACO1 ACP5 ACSL5 ACTA2 ACTN2 ACTR8 ADAD2 ADAM15 ADAM17 ADCK2 ADHFE1 ADISSP ADPGK ADPRM AFAP1 AFMID AGA AGAP3 AGAP9 AGO3 AGPAT2 AGTRAP AKNAD1 AKR1B1 AKR1C1 AKT1S1 ALDH3A2 ALG8 ALKBH3 ALKBH5 ALOX15B ALOX5AP ALX1 AMD1 AMPD3 ANAPC13 ANKLE2 ANKMY2 ANKRD12 ANKRD33B ANXA2 ANXA5 ANXA6 AOAH AP1G2 AP3B1 AP3S1 APBB1IP APIP APLP2 APOBEC3C APOBEC3F APOBEC3G APOL3 APOL4 APP AQP3 ARFGEF2 ARFIP1 ARHGAP21 ARHGAP22 ARHGAP25 ARHGAP27 ARHGAP31 ARHGEF12 ARHGEF18 ARHGEF19 ARHGEF3 ARHGEF40 ARL1 ARL10 ARL14EP ARL15 ARL16 ARL17B ARL4C ARL5B ARL6IP6 ARL8A ARMC1 ARPC1A ARPC2 ARPC5 ARPIN-AP3S2 ARSA ASAH1 ASCC3 ASGR2 ASNSD1 ASPHD2 ASPSCR1 ATF1 ATF3 ATF5 ATG101 ATG4B ATIC ATL3 ATM ATP10A ATP1B1 ATP2B4 ATP5F1A ATP5MC3 ATP5PD ATP6V0A2 ATP6V0D1 ATP6V0E2 ATP6V1C1 ATP6V1D ATP6V1E1 ATP8B4 ATRAID ATRIP ATRN AXL B4GALT4 B4GALT5 BAK1 BAMBI BANP BAZ2B BCAR3 BCKDHA BCKDK BCL10 BCL7C BET1 BET1L BID BIN1 BLOC1S2 BLOC1S6 BLTP3A BLVRA BRI3 BRIP1 BRK1 BST2 BTBD10 BTN2A1 BTN3A2 C11orf58 C14orf119 C17orf67 C19orf12 C20orf96 C21orf91 C2CD2L C3AR1 C4orf33 C6orf62 C7orf25 C9orf72 C9orf78 CABLES2 CACNA1D CALHM2 CALM1 CAMSAP2 CANT1 CANX CAPG CAPRIN2 CAPZA1 CAPZA2 CAPZB CARD8 CARD9 CARM1 CASP3 CASP4 CASP7 CASP8 CAST CAT CAVIN3 CBLB CBR1 CBR3 CC2D1B CCDC12 CCDC32 CCDC6 CCDC83 CCDC9 CCDC91 CCL17 CCL24 CCL3 CCNA2 CCR2 CCSAP CCT2 CCT3 CCT5 CCZ1 CCZ1B CD151 CD1A CD207 CD209 CD226 CD276 CD36 CD37 CD3D CD46 CD48 CD5 CD55 CD59 CD80 CD93 CDA CDC16 CDC26 CDC42BPB CDC42EP1 CDC42SE1 CDH1 CDIP1 CDRT15 CEBPZ CELA3A CELF1 CELF2 CELSR3 CEMIP2 CENATAC CENPK CENPU CENPW CEP15 CEP57 CEP63 CEPT1 CERS5 CFAP161 CFAP54 CFD CFDP1 CFLAR CH25H CHCHD1 CHD1L CHIT1 CHMP4B CHPT1 CHRNB1 CHST13 CHURC1-FNTB CIB1 CITED2 CKAP2 CLEC10A CLEC12A CLEC2D CLEC4F CLNS1A CLU CMC2 CMTM3 CNN2 CNOT12 CNOT2 CNOT6 CNOT7 CNP CNTLN COA6 COG5 COG8 COLGALT1 COMMD2 COP1 COPA COPB1 COPG2 COQ4 CORO1C COXFA4L3 CPM CPNE1 CPNE2 CPSF1 CPSF2 CPVL CR1 CRAT CREB5 CREM CRLF3 CRTAM CRTAP CRYZ CSK CST7 CTBS CTLA4 CTR9 CTSC CTSH CTSO CTSW CUL2 CUL4A CUL9 CWF19L1 CXCL11 CXCL12 CXCL16 CYB5A CYB5R3 CYBC1 CYBRD1 CYCS CYFIP1 CYP27A1 CYP27B1 CYP4V2 CYREN CYTH2 CYTH4 DAB2 DAD1 DAXX DBI DBNL DCAF13 DCAF7 DCBLD1 DCPH1 DCTN4 DCTN5 DCXR DDAH2 DDI2 DDO DDOST DDRGK1 DDT DDX1 DDX10 DDX42 DDX59 DECR2 DEF6 DEFB1 DELE1 DEMA1 DENND1B DENND3 DESI2 DGCR2 DHRS2 DHRS7 DHX32 DHX38 DIMT1 DMXL1 DNAJA4 DNAJB12 DNAJC15 DNAJC25-GNG10 DNAJC8 DNTTIP1 DOCK10 DOCK2 DOCK7 DOCK8 DOK3 DOP1B DPEP2 DPH3 DR1 DRAM2 DRC8 DSP DSTN DTNB DTNBP1 DTX2 DTX3L DUOX1 DUSP10 DUSP16 DUSP3 DYM DYNC1I2 DYNC2I1 DYRK4 DYSF E2F3 EAF1 ECH1 ECI2 EDARADD EDEM2 EEF1AKMT2 EEF1G EFTUD2 EIF2A EIF2AK1 EIF2B2 EIF2S1 EIF3D EIF3F EIF3G EIF3M EIF4A3 EIF4B EIF4E3 EIF5A EIF6 ELF2 ELP2 ELP3 EMB EML3 ENC1 ENDOD1 ENO1 ENOSF1 ENPP4 ENSA ENTPD4 ENTPD5 EPHB2 EPHX1 ERAP1 ERAP2 ERBIN ERC1 EREG ERI1 ERO1B ETFB ETHE1 ETS1 ETV5 ETV7 EVI2A EVL EXOC6 EXOSC9 EXT2 EYA3 EZH2 F11R FADS3 FAIM2 FAM107B FAM131A FAM149B1 FAM20B FAM220A FAM241A FARSA FASTKD1 FBH1 FBXW5 FCER1A FCER1G FCGR2C FCHO2 FDX1 FEM1B FEZ2 FGL2 FHL3 FLNB FLVCR1 FLVCR2 FLYWCH1 FMNL2 FN1 FN3KRP FNBP1 FOXJ2 FOXJ3 FOXRED1 FPGS FPR1 FRG1 FRMD3 FRRS1 FTCDNL1 FTSJ3 FURIN FXYD5 FYB1 FYCO1 FYN FZD1 FZD4 GAA GADD45A GADD45G GAL GALC GALNS GALNT18 GALNT6 GANAB GAS2L3 GAS7 GATC GBP3 GBP4 GBP7 GCC2 GCH1 GCLC GCNT1 GCOM1 GDE1 GDI2 GET1 GET4 GFPT1 GFUS GGT5 GIGYF2 GIMAP1 GIMAP4 GIMAP5 GIMAP6 GIMAP7 GIMAP8 GINM1 GJB2 GLCCI1 GLG1 GLUL GMCL1 GMFB GNA12 GNG5 GNGT2 GNPTAB GOLGA7 GOLGA8A GOSR2 GOT2 GP1BA GPR180 GPR35 GPSM3 GPX1 GRAMD1A GRAMD4 GRB2 GRHL1 GRHPR GRIN3A GSAP GSDMA GSDMD GSKIP GSN GSTT1 GSTT2 GTF2A1 GTF2E1 GTF2F2 GTF3A GTF3C6 GZF1 H1-0 H2AC6 H2AZ2 H3-3A H6PD HACD4 HADHB HAGH HAUS4 HBS1L HCAR1 HCK HDAC3 HDDC2 HDHD2 HEATR4 HEBP1 HEBP2 HERPUD1 HERPUD2 HES6 HEXD HIBADH HIBCH HIGD2A HINT1 HIP1 HK1 HLA-B HLA-C HLA-DOA HLA-DOB HLA-DPA1 HLA-DQA1 HLA-DQA2 HLA-DQB1 HLA-DQB2 HLA-DRB5 HLA-F HM13 HMGCR HMGN4 HMMR HNRNPA2B1 HNRNPUL1 HPF1 HPS1 HPS3 HPS5 HS3ST3A1 HSD17B12 HSPB1 HTATIP2 HYKK IAH1 IDH1 IDH2 IFI27L1 IFI27L2 IFI44L IFIH1 IFIT1 IFITM3 IFNA4 IFNAR1 IFNL3 IGFBP2 IGFLR1 IL17RC IL18RAP IL1B IL1R2 IL36RN IL6 IL6R IL7R IMMT IMPA1 INO80C INTS1 INTS8 IP6K1 IPO7 IPO8 IRAG2 IRF1 IRF5 IRF7 ISCU ISY1-RAB43 ITGA1 ITGAL ITGB1 ITM2B ITM2C ITSN1 JAML JARID2 JKAMP JUP KBTBD2 KCNMA1 KCNQ1 KCTD17 KCTD5 KDM1A KDSR KIF1B KIF1C KLC1 KLF4 KLHL36 KMT2B KPNA1 KPNA2 KYAT3 L3MBTL2 LACTB LAD1 LAMA2 LAMA3 LAMC1 LAP3 LARP7 LATS1 LEMD2 LEPROTL1 LGALS1 LGALS2 LGALS3BP LGALS9 LILRA5 LILRB1 LIMA1 LIMS2 LITAF LMAN1 LMBR1 LMNA LONP1 LONP2 LONRF1 LOXL3 LPAR1 LPAR2 LPAR6 LPCAT1 LPCAT2 LPCAT3 LPCAT4 LPGAT1 LPIN1 LPIN2 LPL LRMDA LRRC1 LRRFIP1 LRRK2 LTA LTBR LUZP1 LY86 LY96 MAGEF1 MAK16 MAN2B2 MAN2C1 MANBA MAP1S MAP2K4 MAP3K10 MAP3K11 MAP3K2 MAP3K5 MAPK14 MAPK1IP1L MAPK9 MAPKAP1 MARK3 MARVELD1 MASTL MATN2 MBD2 MBNL1 MCFD2 MCM3AP MCOLN1 MCUB MCUR1 ME1 ME2 MEAF6 MED11 MED28 METTL22 METTL2B METTL3 MFN2 MFSD6 MGME1 MGRN1 MGST2 MGST3 MIA3 MICAL2 MICB MIS12 MIS18BP1 MKKS MLF2 MLKL MLLT10 MLLT6 MMP10 MMP23B MOAP1 MOB3A MOCOS MORF4L1 MPHOSPH10 MPHOSPH6 MPZL1 MPZL3 MRPL14 MRPL18 MRPL42 MRPL51 MRPL54 MRPS10 MRPS9 MRTFA MS4A14 MS4A7 MSH6 MTHFD2 MTHFR MTMR6 MTRES1 MTRR MUL1 MVP MXD1 MXRA7 MYCBP2 MYDGF MYL12B MYL9 MYLK3 MYO5A MZT2A NAA60 NABP1 NADSYN1 NAE1 NAGK NAGPA NAPRT NARF NBL1 NBN NCCRP1 NCF1 NCKIPSD NCLN NDFIP1 NDUFA10 NDUFA12 NDUFA3 NDUFB1 NDUFB2 NDUFS5 NDUFS8 NECAP1 NECTIN1 NELL2 NEMF NEU4 NFE2L3 NFIL3 NFIX NFXL1 NHSL3 NIPAL2 NIPAL4 NIPSNAP2 NIPSNAP3A NKG7 NLN NLRP1 NLRP2 NLRP3 NMD3 NME8 NMNAT3 NMRAL1 NOAZFP NOD2 NOL6 NOL8 NOMO3 NOP10 NOPCHAP1 NQO2 NRBP1 NRIP1 NSA2 NSF NSUN2 NSUN4 NT5C3B NT5DC2 NUAK2 NUB1 NUCB1 NUDT14 NUDT2 NUP43 NUP58 NUP98 OAS1 OAS2 OAS3 OAT OCEL1 OGFRL1 OLFML2B OPN3 OPTN ORM1 OS9 OSBPL8 OSCAR OSGIN1 OTOF P2RX4 P2RX7 P2RY14 P3H2 P4HA2 PACC1 PAFAH1B2 PAG1 PAK1 PAK2 PAM PAOX PAQR8 PARK7 PARP12 PARP14 PARP8 PARP9 PARVB PAX3 PAX8 PBRM1 PCMTD2 PDCD1 PDCD6IP PDCL3 PDE1B PDGFB PDGFRL PDHB PDK4 PDLIM4 PEBP1 PEF1 PELI3 PFKFB3 PFN1 PGAP6 PGD PGM2 PHACTR4 PHB1 PHF20L1 PHTF2 PI4K2B PIGG PIK3C3 PIK3R2 PIKFYVE PILRB PITPNA PITRM1 PJA2 PKD2 PKIB PLA1A PLA2G4C PLAC8 PLBD1 PLCB3 PLCL1 PLEK PLEKHF2 PLEKHH1 PLEKHM1 PLGRKT PLK3 PLTP PLXNA1 PLXND1 PNKD PNPT1 POGLUT3 POLA2 POLE3 POLE4 POLR1E POLR1H POPDC2 PPA1 PPA2 PPDPF PPFIBP2 PPIL3 PPIL4 PPIP5K2 PPM1B PPP1CB PPP1R14A PPP1R16B PPP1R2 PPP1R3B PPP2R2D PPP2R3C PPP3CC PPP4R3A PPT1 PRAG1 PRDX1 PRDX2 PRKAR2A PRKCH PRKD2 PRKD3 PRMT2 PRMT2IP PROCR PRSS36 PRSS53 PRUNE2 PSAP PSD3 PSMA1 PSMB1 PSMB2 PSMB3 PSMB4 PSMB8 PSMB9 PSMD11 PSMD2 PSME4 PSMF1 PSMG3 PSPH PTBP1 PTBP3 PTEN PTGER3 PTGFRN PTGIR PTK2B PTOV1 PTPA PTPN2 PTPRC PTTG1IP PVRIG PYROXD1 QPCT RAB20 RAB29 RAB2A RAB31 RAB38 RAB4A RABEP1 RABEPK RABL3 RAC1 RAD23B RAD54L2 RAMAC RANBP3L RASGRP3 RAVER1 RBM33 RBM43 RBM6 RCBTB1 RCOR1 RELL1 REST REX1BD RFC1 RFK RFPL4A RFWD3 RHOU RHPN1 RIGI RIN1 RIPK1 RIPK2 RIPOR2 RMC1 RNASEH2B RNASET2 RNF122 RNF125 RNF17 RNF187 RNF19A RNF5 RNMT RNPEP ROGDI RPA2 RPAP3 RPL13 RPL8 RPS10 RPS14 RPS16 RPS17 RPS23 RPS25 RPS28 RPS5 RPS8 RPS9 RPSA RRM1 RRM2 RRN3 RTCA RTN1 RTP4 RUFY4 RUNX1 S100A10 SACK1A SAMSN1 SC5D SCAF11 SCAPER SCCPDH SCFD1 SCIN SCLT1 SCN9A SCO1 SCOC SCP2 SCRN1 SDC2 SDC3 SDC4 SDHA SDHC SEC11A SEC16A SEC22C SEC24C SEC61B SEL1L3 SELENON SELENOO SELPLG SEMA4A SERBP1 SERINC2 SERINC5 SERPINB2 SERPINB6 SERPINE1 SERTAD2 SETD3 SETDB2 SETX SFMBT2 SFT2D1 SGCB SGTB SH3BGRL3 SH3BP2 SH3GLB2 SH3PXD2B SHISA5 SHOC2 SHPK SHTN1 SIGLEC1 SIGLEC12 SIGLEC5 SIGLEC7 SIK2 SIK3 SIN3A SIPA1 SIPA1L2 SIRAL2 SIRPB1 SIRPB2 SKIC3 SLAIN2 SLAMF7 SLAMF8 SLC12A5 SLC12A7 SLC12A9 SLC15A4 SLC17A5 SLC18B1 SLC1A4 SLC1A5 SLC22A16 SLC25A11 SLC25A13 SLC25A19 SLC25A23 SLC25A41 SLC26A9 SLC2A1 SLC30A5 SLC35C1 SLC36A1 SLC37A1 SLC37A3 SLC38A10 SLC39A1 SLC39A8 SLC39A9 SLC40A1 SLC41A2 SLC43A2 SLC44A2 SLC6A12 SLC71A2 SLC7A8 SLFN12 SLFN5 SLX4 SMAD1 SMAP1 SMARCD2 SMARCE1 SMCO4 SMCR8 SMG6 SMG9 SMIM19 SMIM3 SMU1 SMURF1 SMYD2 SNRPC SNRPE SNUPN SNX11 SNX16 SNX27 SNX7 SOAT1 SORBS3 SP140 SP140L SPAG1 SPART SPATA20 SPEN SPG7 SPINDOC SPNS1 SPNS2 SPP1 SPPL2A SPPL2B SPPL3 SPRY2 SPTBN5 SPTLC1 SPTLC2 SRBD1 SRD5A3 SRP14 SRP68 SRP72 SRXN1 SSBP3 SSBP4 ST14 ST3GAL4 ST6GAL1 STAG3 STAMBPL1 STAP1 STEAP4 STIM2 STIMATE-MUSTN1 STK11IP STK25 STMP1 STT3A STX17 STX8 STXBP4 STYXL1 SUFU SULT1C2 SUMO2 SUPT20H SUPT4H1 SURF4 SUSD3 SVIL SWAP70 SYMPK SYNPO2 SYNRG SYTL3 TACSTD2 TAF1C TAL1 TANGO2 TAP2 TAPBPL TARS1 TAX1BP1 TAX1BP3 TBC1D10B TBC1D22B TBC1D2B TBC1D8 TBC1D9B TBCA TBCE TBKBP1 TCERG1 TCTN3 TDG TDRD3 TEC TENT4A TESK1 TFEC TFIP11 TGFBI TGM2 TGOLN2 THAP3 THBS1 THEMIS2 THNSL2 TIAM1 TICAM1 TIMM10 TIMM10B TIPRL TJP2 TK2 TLCD3A TLR2 TM7SF3 TMBIM1 TMBIM4 TMC8 TMCC2 TMCC3 TMEM147 TMEM14C TMEM150B TMEM160 TMEM167A TMEM176A TMEM176B TMEM217 TMEM220 TMEM229B TMEM245 TMEM255B TMEM263 TMEM37 TMEM41B TMEM51 TMEM71 TMEM91 TMEM94 TMEM9B TMF1 TMIGD2 TMSB10 TMTC1 TMX1 TMX3 TMX4 TNFAIP6 TNFAIP8 TNFRSF10A TNFRSF14 TNFRSF1B TNNT1 TNS3 TOMM7 TOPBP1 TOR1B TOR3A TP53BP2 TP53I13 TPCN2 TPGS2 TPK1 TPM1 TPRG1 TPSB2 TPSD1 TRABD TRAF1 TRAK1 TRAM2 TRAPPC4 TRIM25 TRIM36 TRIM40 TRIM5 TRIM6-TRIM34 TRIOBP TRIP4 TRPM3 TSG101 TSKU TSPAN33 TTC23 TTC3 TTC39B TTC7A TTC7B TTYH2 TUBA1A TUBB2A TULP3 TUT1 TVP23B TXNDC15 TXNL1 TXNRD1 TYMP U2SURP UBA52 UBA6 UBA7 UBE2D2 UBE2D3 UBE2S UBE3C UBFD1 UBL7 UBN1 UBP1 UBTD2 UBXN2B UCP2 ULK3 UNC13D UNC50 UPF2 UQCC1 UQCC6 UQCRH UROD UROS USO1 USP3 USP53 USP8 UVSSA VAMP8 VANGL1 VAV3 VCAM1 VCAN VCP VCPKMT VDAC2 VEGFA VEZF1 VPS11 VPS16 VPS29 VPS35 VPS39 VPS41 VPS9D1 VRK1 VTN VWA5A WARS1 WASHC3 WBP2 WDFY1 WDR18 WDR41 WDR48 WDR55 WDR59 WDR6 WDR81 WDR91 WIPI1 WIPI2 XAB2 XPNPEP1 XRCC1 XRCC3 XRCC5 YEATS4 YIF1B YIPF5 YME1L1 YPEL4 YWHAB YWHAE YWHAZ YY1AP1 ZBTB35 ZBTB4 ZBTB43 ZC3H18 ZC3H7B ZCCHC14 ZCRB1 ZDHHC21 ZDHHC5 ZDHHC7 ZEB2 ZER1 ZFAND2A ZFAND2B ZFAND3 ZFAND5 ZFAND6 ZFAT ZFC3H1 ZFP36L1 ZFP36L2 ZFP69 ZFP91 ZFPL1 ZFPM1 ZFR ZFYVE16 ZFYVE19 ZFYVE21 ZFYVE26 ZGLP1 ZGPAT ZHX2 ZKSCAN1 ZKSCAN4 ZMAT2 ZMAT3 ZMAT5 ZMIZ1 ZMIZ2 ZMPSTE24 ZMYM2 ZMYM4 ZMYM6 ZMYND11 ZMYND15 ZMYND8 ZNF101 ZNF106 ZNF107 ZNF124 ZNF136 ZNF140 ZNF142 ZNF146 ZNF181 ZNF189 ZNF195 ZNF197 ZNF200 ZNF207 ZNF212 ZNF217 ZNF22 ZNF23 ZNF235 ZNF24 ZNF25 ZNF266 ZNF267 ZNF274 ZNF276 ZNF277 ZNF280D ZNF282 ZNF311 ZNF317 ZNF32 ZNF350 ZNF366 ZNF384 ZNF385A ZNF394 ZNF395 ZNF407 ZNF410 ZNF438 ZNF45 ZNF451 ZNF473 ZNF480 ZNF493 ZNF496 ZNF503 ZNF516 ZNF518B ZNF544 ZNF547 ZNF562 ZNF589 ZNF593 ZNF605 ZNF611 ZNF618 ZNF622 ZNF626 ZNF629 ZNF638 ZNF646 ZNF655 ZNF672 ZNF689 ZNF69 ZNF697 ZNF706 ZNF707 ZNF710 ZNF738 ZNF746 ZNF768 ZNF770 ZNF780B ZNF786 ZNF789 ZNF79 ZNF799 ZNF8 ZNF800 ZNF814 ZNF83 ZNF841 ZNF862 ZNF91 ZNFX1 ZNG1A ZNHIT1 ZNHIT3 ZNRF1 ZNRF2 ZPR1 ZRANB2 ZSCAN26 ZSCAN32 ZSWIM6 ZSWIM7 ZSWIM8 ZUP1 ZW10 ZWILCH ZWINT ZYX ZZEF1

Column: supp_gr.240390.118_SupplementalTable7.xlsx-ifn_16_PCs_matched_84-gene
Caption: Supplemental Material
Genes (2000): A2M AAAS AAGAB AAK1 AAMDC ABAT ABCA7 ABCA9 ABCC1 ABCC3 ABCC5 ABHD10 ABHD2 ABHD6 ABI3 ABL2 ABR ABRACL ABRAXAS2 ACAA1 ACADM ACAP2 ACAT1 ACBD5 ACCS ACO1 ACOD1 ACOT13 ACOT2 ACP5 ACSL1 ACSL5 ACSS1 ACTA2 ACTMAP ACTR6 ACTR8 ADAD2 ADAM15 ADAMDEC1 ADAMTS14 ADD1 ADGRE1 ADGRE2 ADI1 ADISSP ADPRM AEBP1 AFAP1 AFF1 AGA AGAP3 AGAP9 AGFG1 AGPAT1 AGTRAP AIF1 AK3 AK8 AKAP13 AKAP5 AKAP8 AKNAD1 AKR1B1 AKR1C1 AKT1S1 ALDH16A1 ALDH1A2 ALDH3A2 ALDH9A1 ALG8 ALKBH5 ALOX12 ALOX5AP AMBRA1 ANAPC13 ANGPTL6 ANKDD1A ANKLE2 ANKRD10 ANKRD27 ANKRD40 ANKRD44 ANPEP ANXA4 ANXA5 ANXA6 AOAH AP1B1 AP3D1 APBB1IP APIP APLP2 APOBEC3B APOBEC3C APOBEC3F APOBEC3G APOL4 APP APPL2 ARFGAP2 ARFGAP3 ARFGEF1 ARHGAP12 ARHGAP15 ARHGAP21 ARHGAP22 ARHGAP25 ARHGAP26 ARHGAP27 ARHGAP30 ARHGAP31 ARHGAP45 ARHGDIB ARHGEF18 ARHGEF19 ARHGEF3 ARHGEF40 ARHGEF7 ARID5A ARL1 ARL14EP ARL15 ARL16 ARL17A ARL17B ARL2BP ARL4C ARL5B ARL6IP4 ARL6IP6 ARMC1 ARMC6 ARMH3 ARPC1B ARPC2 ARPC5 ARPIN-AP3S2 ARSA ASAH1 ASAP1 ASB3 ASCC3 ASF1A ASGR2 ASNSD1 ASPHD2 ATL3 ATM ATP10A ATP11B ATP1B1 ATP2B4 ATP5F1A ATP5F1C ATP5MC3 ATP5PD ATP6V0A2 ATP6V0D1 ATP6V0E2 ATP6V1C1 ATP6V1D ATP6V1E1 ATRAID ATRIP ATRN B3GALNT1 B3GNT2 B4GALT4 BABAM1 BAIAP2 BAK1 BAMBI BANK1 BANP BCAR3 BCKDHA BCKDK BET1 BFAR BIN1 BLOC1S2 BLOC1S6 BLTP3A BLTP3B BLVRA BNIP2 BNIP3L BRI3 BRIP1 BRK1 BROX BSCL2 BSG BST2 BTBD1 BTG2 BTN2A1 BTN3A1 BTN3A2 BTN3A3 C11orf24 C14orf119 C17orf67 C19orf12 C1D C1GALT1 C1orf216 C21orf91 C2CD2L C3AR1 C4orf33 C5orf22 C6orf62 C7orf25 C8orf44-SGK3 C9orf72 C9orf78 CABLES2 CACNA1D CACUL1 CALHM2 CALM1 CAMTA1 CAMTA2 CANX CAPG CAPN1 CAPN10 CAPNS1 CAPRIN2 CAPZA1 CAPZA2 CARD8 CARD9 CARM1 CARS2 CASP3 CASP7 CASP8 CAST CASZ1 CAT CAVIN3 CBLB CBR1 CBR3 CBR4 CBX6 CC2D1A CC2D1B CCAR1 CCAR2 CCDC106 CCDC137 CCDC28A CCDC32 CCDC6 CCDC9 CCDC91 CCDC92 CCL13 CCNA1 CCNA2 CCND2 CCR5 CCSAP CCT3 CCT5 CCT6A CCT8 CCZ1 CCZ1B CD109 CD151 CD164 CD1A CD1E CD209 CD226 CD274 CD276 CD300A CD300C CD36 CD37 CD38 CD47 CD48 CD55 CD59 CD83 CD86 CD93 CDA CDC16 CDC26 CDC37 CDC42BPB CDC42EP1 CDH1 CDIP1 CDK10 CDK5 CDK5RAP3 CDKN1C CDV3 CEBPG CEBPZ CENATAC CENPK CENPN CENPU CEP15 CEP55 CEP57 CEP63 CEPT1 CFAP161 CFAP97 CFD CFDP1 CFI CFLAR CH25H CHD1L CHD9 CHFR CHIT1 CHMP3 CHMP4B CHMP7 CHP1 CHPT1 CHST13 CHST15 CHURC1-FNTB CIB1 CIC CIITA CIPC CKAP2 CLCN3 CLCN7 CLEC10A CLEC12A CLEC4A CLEC4F CLIP1 CLP1 CMC2 CMIP CMTM3 CMTM7 CNDP2 CNN2 CNOT12 CNOT4 CNOT7 CNP CNRIP1 CNTLN COA1 COA4 COA6 COG2 COG4 COG5 COL6A1 COMMD10 COMMD2 COMMD3-BMI1 COP1 COPA COPB1 COPG2 COPS7A COPS8 COQ4 COQ5 COQ8A CORO1A CORO1C COX4I1 COX6A1 CPEB2 CPM CPNE1 CPNE3 CPNE8 CPOX CPSF1 CPSF2 CPXM1 CR1 CRAT CREB5 CRTAP CRYZ CSNK1G2 CSRP2 CST7 CTBS CTNNA1 CTNNBL1 CTPS1 CTSB CTSH CTSK CTSO CTSW CUL1 CUL2 CWF19L1 CXCL16 CYB561A3 CYB5A CYBC1 CYBRD1 CYFIP1 CYP1B1 CYP27A1 CYP27B1 CYP2S1 CYP4V2 CYREN CYTH2 DAB2 DAD1 DAPP1 DAXX DAZAP2 DCBLD1 DCPH1 DCTD DCTN4 DCTN5 DCXR DDI2 DDIT3 DDO DDOST DDT DDX1 DDX59 DDX60L DECR2 DEDD DEF6 DEFB1 DELE1 DEMA1 DERA DGUOK DHFR DHRS2 DHTKD1 DHX15 DHX32 DHX40 DIMT1 DLD DLL4 DLST DMXL1 DNAJA4 DNAJB1 DNAJB12 DNAJB14 DNAJC13 DNAJC15 DNAJC25-GNG10 DNAJC3 DNAJC8 DNTTIP1 DNTTIP2 DOCK10 DOCK7 DOCK8 DOCK9 DOK3 DOP1B DPEP2 DPH1 DPH3 DPM2 DPP3 DPP7 DR1 DRAM2 DRC8 DROSHA DSP DSTN DTNB DTX2 DUOX1 DYNC1I2 DYNC1LI1 DYNC2I1 DYRK2 DYSF E2F4 EBPL ECH1 EDEM2 EEF1AKMT2 EEF1G EFTUD2 EGLN3 EIF2AK1 EIF2B2 EIF2B3 EIF3D EIF3F EIF3G EIF3I EIF3M EIF4B EIF4E EIF4E3 EIF4G3 EIF5 EIF5A EIF6 ELF2 ELK4 ELMO1 ELP2 ELP3 EMB EMC1 EMC2 EML3 EML4 EMP1 ENDOD1 ENGASE ENOSF1 ENPP4 ENTPD4 EOGT EPB41L5 EPHX1 EPRS1 EPS15L1 ERAP1 ERAP2 ERC1 ERCC6 EREG ERGIC3 ERH ERI1 ERI2 ERICH3 ERO1B ERRFI1 ESPNL ESRRA ESYT2 ETHE1 ETNK1 ETS1 ETS2 ETV5 ETV6 ETV7 EVL EXOC2 EXOC6 EXOSC9 EXT2 EZR F11R F13A1 FABP3 FAF2 FAIM2 FAM120A FAM135A FAM168A FAM177A1 FAM20B FAM220A FAM241A FAM32A FAR1 FARSA FBXL17 FBXO5 FBXW5 FCER1A FCER1G FCGR2C FCHO2 FDPS FDX1 FEM1B FEZ2 FGL2 FHL3 FHOD1 FLI1 FLNB FLVCR2 FMNL2 FN1 FN3KRP FNBP1 FNBP1L FNDC3A FOXRED1 FPGS FPR1 FPR2 FRMD3 FRMD4A FRRS1 FTCDNL1 FTSJ3 FUCA2 FYB1 FYCO1 FZD1 GAA GABARAPL2 GAL GALC GALNS GALNT1 GALNT12 GALNT18 GALNT6 GAS7 GATC GATM GBE1 GBP1 GBP3 GBP7 GCA GCC2 GCLC GDE1 GFM1 GFPT1 GGA2 GGT1 GIGYF1 GIMAP1 GIMAP4 GIMAP5 GIMAP6 GIMAP7 GIMAP8 GINM1 GLG1 GLUL GMCL1 GMFB GMPS GNA12 GNAQ GNG12 GNG5 GNGT2 GNPAT GNPDA1 GNPTAB GOLGA1 GOLGA2 GOLGA8A GOLM1 GOSR2 GOT2 GP1BA GPR35 GPX1 GPX3 GRAMD1A GRAMD4 GRHPR GRIN3A GSDMA GSDMD GSDME GSKIP GSTM2 GSTT1 GSTT2 GTF2E1 GTF2E2 GTF3A GTF3C6 GZF1 GZMH H1-0 H2AX H3-3A H6PD HACD3 HACD4 HADHB HAGH HAUS4 HBP1 HCAR1 HCK HDAC9 HDDC2 HDHD2 HEATR3 HEATR4 HEBP1 HEBP2 HECA HEXD HHEX HIBCH HIGD2A HIPK3 HK1 HLA-C HLA-DMA HLA-DOA HLA-DQA1 HLA-DQB1 HLA-DQB2 HLA-DRA HLA-DRB5 HLA-F HLA-G HMBS HMGCL HMGN1 HMGN4 HMMR HMOX2 HNRNPA2B1 HOMER2 HPS1 HPS3 HPS5 HS2ST1 HSD17B12 HSD17B14 HSP90B1 HSPA1B HSPB1 HTATIP2 HYAL3 HYKK IAH1 IARS1 ICAM2 ICMT IDH1 IDH2 IFI16 IFI27L1 IFI27L2 IFI44 IFITM3 IFNAR1 IFNL2 IFNLR1 IGF2R IGFBP2 IGFLR1 IGLL5 IL15RA IL17RC IL1B IL1RAP IL27RA IL36RN IL4I1 IL6R IL7R ILK IMMT IMPA1 INTS1 INTS10 INTS4 IP6K1 IPO13 IPO8 IQGAP1 IRAG2 IREB2 IRF2BPL IRF7 ISCU ISOC1 ISYNA1 ITGA1 ITGA2B ITGAM ITGAV ITGB1 ITGB1BP1 ITGB3 ITM2C ITPRIPL2 ITSN1 JKAMP JUP KANK1 KANSL1 KARS1 KCNMA1 KCNQ1 KCTD10 KCTD7 KCTD9 KDM1A KDSR KIF1B KLC1 KLF10 KLF6 KLHL2 KLHL36 KMO KMT2B KPNA2 KPNA6 KRI1 KRT1 KYAT3 KYNU L3MBTL2 LACTB LACTB2 LAMA1 LAMC1 LAMTOR4 LAP3 LAPTM4B LAPTM5 LARS1 LAT2 LCK LENG8 LEO1 LGALS2 LGALS3BP LGALS9 LILRA5 LILRA6 LILRB1 LIMA1 LIMK1 LIMS2 LIN7C LIPA LMAN1 LMNA LONP1 LONP2 LONRF1 LOXL3 LPAR1 LPAR2 LPAR6 LPCAT1 LPCAT2 LPCAT3 LPCAT4 LPGAT1 LPIN1 LPIN2 LPL LPP LPXN LRCH1 LRCH4 LRMDA LRPAP1 LRRC57 LRRC8C LRRFIP1 LRRK2 LTA4H LTBR LUC7L3 LUZP1 LXN LY86 LYPLA2 LYRM2 M6PR MAF MAGEF1 MAK16 MAN2B1 MAN2B2 MANBA MAP2K1 MAP3K10 MAP3K11 MAP3K2 MAP3K20 MAPK13 MAPK3 MAPK9 MAPKAPK5 MAPRE1 MARCKS MARCO MARK2 MARK3 MARVELD1 MASTL MAU2 MAX MBD2 MBD4 MBNL1 MBTPS1 MCCC1 MCFD2 MCM3AP MCM6 MCOLN2 MCUR1 ME1 ME3 MEAF6 MED28 MEGF9 METAP2 METTL13 METTL2B METTL3 MEX3C MFN2 MFSD6 MGAT4A MGME1 MGRN1 MGST3 MICAL1 MICAL2 MICB MIS18BP1 MKKS MLF2 MMADHC MMD MMP10 MMP23B MMS19 MPHOSPH10 MPHOSPH6 MRFAP1 MRM2 MRNIP MRPL11 MRPL14 MRPL17 MRPL18 MRPL28 MRPL34 MRPL39 MRPL40 MRPL42 MRPL44 MRPL46 MRPL48 MRPL51 MRPL54 MRPS10 MRPS18C MRPS21 MRPS35 MRPS7 MS4A14 MS4A6E MS4A7 MSC MSH2 MSI2 MSR1 MT1X MTCH1 MTERF3 MTG1 MTHFD2 MTHFR MTHFS MTIF3 MTMR6 MTOR MTRR MUL1 MUS81 MVB12B MVP MX2 MXD1 MXRA7 MYDGF MYO18A MYO1C MYO9B MYOM2 MYORG MZT2A N4BP1 NAA38 NAA60 NADK NADSYN1 NAE1 NAGK NAGPA NAP1L4 NAPRT NARF NAT1 NCAPD2 NCAPH2 NCCRP1 NCF2 NCF4 NCKIPSD NDE1 NDFIP1 NDRG1 NDST2 NDUFA10 NDUFA12 NDUFA2 NDUFB10 NDUFB2 NDUFB4 NDUFC2-KCTD14 NDUFS5 NECAP2 NECTIN1 NEDD1 NELFB NELFCD NEMF NFE2L3 NFKBIB NFX1 NFXL1 NHSL3 NINJ1 NIPAL4 NIPSNAP1 NIPSNAP3A NISCH NKX3-1 NLRP1 NLRP2 NMD3 NME1-NME2 NME8 NMNAT3 NMRK1 NMT1 NOAZFP NOD2 NOMO1 NOMO3 NOP10 NOP56 NPEPL1 NPEPPS NPIPB7 NPL NQO1 NQO2 NRBP1 NRP1 NRROS NSA2 NSF NSUN2 NSUN4 NT5C3B NTMT1 NUCB1 NUDT14 NUDT2 NUMA1 NUP188 NUP43 NUP50 NUP54 NUP58 NUP88 NUS1 NUTM2A OAS1 OAS2 OAS3 OAT OGFRL1 OLR1 OPN3 OPTN OR8G1 ORMDL1 OS9 OSBPL11 OSCAR OSER1 OTOF OXNAD1 OXR1 P2RY13 P2RY14 P4HA2 PACC1 PAG1 PAK1 PAK2 PALS1 PAM PAOX PARP1 PARP12 PARP8 PARVB PAX3 PAX8 PCED1B PCMT1 PCYOX1L PDCD6IP PDCL3 PDE1B PDE7A PDGFRL PDIA4 PDIA6 PDLIM4 PDSS1 PEBP1 PELI3 PFDN2 PFDN4 PFKL PGAP6 PGD PGGHG PGM2 PGRMC2 PHACTR4 PHTF2 PHYH PI4KA PIK3C3 PILRB PIP4K2A PIP4K2C PITHD1 PITPNA PITRM1 PITX1 PJA2 PKIB PLA2G4C PLAT PLBD1 PLCB2 PLCL1 PLD2 PLD6 PLEC PLEKHA1 PLEKHA5 PLEKHF2 PLEKHG5 PLEKHH1 PLEKHM1 PLGRKT PLOD1 PLRG1 PLTP PLXDC2 PLXNA1 PNP PNPT1 POGLUT3 POLA2 POLDIP3 POLE4 POLR1E POLR1H POLR2C POLR2J POLR2J2 POLR2J3 POLR2L POLR3H POLR3K POP4 POP5 POPDC2 PPA1 PPDPF PPFIBP1 PPFIBP2 PPHLN1 PPIA PPIH PPIL3 PPIP5K2 PPM1G PPM1K PPM1L PPP1CB PPP1R14A PPP1R16B PPP1R21 PPP1R3B PPP2CA PPP2R3C PPP3CC PPP6C PPT1 PRDX1 PRDX2 PREX1 PRIM1 PRKAA1 PRKAR2B PRKD2 PRKD3 PRLR PRMT2 PRMT2IP PRMT5 PRPSAP1 PRR14L PRRC1 PRRC2A PRSS3 PRSS36 PRSS53 PRUNE2 PRXL2B PSAP PSD3 PSMB2 PSMB8 PSMB9 PSMC1 PSMD13 PSMD2 PSMD3 PSMD8 PSME4 PSMF1 PSMG3 PSPH PTBP1 PTBP3 PTGER2 PTGER3 PTGER4 PTGES3 PTGIR PTK2B PTPA PTPN12 PTPN2 PTS PTTG1IP PVR PXYLP1 PYROXD1 QSER1 RAB29 RAB31 RAB35 RAB38 RABEP1 RABEPK RABGAP1L RABL3 RAD23B RAD54L2 RAET1L RALGDS RAMAC RAN RAPGEF2 RARRES1 RASGRP3 RASSF4 RBBP5 RBL2 RBM33 RBM43 RBM47 RCAN1 RCBTB1 RCSD1 REEP3 REEP4 RELCH REST REX1BD RFC4 RFPL4A RFTN1 RFWD3 RGS2 RGS3 RHBDD2 RHOU RHPN1 RIGI RIN1 RIPK1 RMC1 RMI2 RNASE1 RNASE6 RNASEH2B RNASEH2C RNASET2 RNF121 RNF122 RNF126 RNF138 RNF144B RNF166 RNF187 RNF38 RNF5 RNMT RNPEP ROBO3 ROCK2 ROGDI RPA2 RPAP3 RPL10A RPL12 RPL13 RPL13A RPL17 RPL28 RPL35 RPL7A RPN1 RPS10 RPS14 RPS16 RPS17 RPS20 RPS23 RPS25 RPS28 RPS3 RPS3A RPS5 RPS6KB2 RPS8 RPS9 RPSA RPUSD3 RRAGD RREB1 RRM1 RRM2 RRM2B RRN3 RSU1 RTN1 RTN2 RTN4 RTP4 RUFY4 RUNX3 RYBP S100A10 SAMSN1 SAV1 SBNO2 SC5D SCAMP4 SCAND1 SCAPER SCARB2 SCARF1 SCFD1 SCIN SCN9A SCO1 SCOC SCP2 SCPEP1 SDC2 SDC3 SDCBP SDCCAG8 SDHA SDHC SDS SEC11C SEC16A SEC24C SEC31A SEL1L3 SELENOO SELENOT SELPLG SEMA4A SEMA4D SEMA7A SENP6 SERBP1 SERINC1 SERINC2 SERINC3 SERINC5 SERPINB1 SERPINB6 SERPINH1 SETD3 SETDB2 SETX SFMBT2 SFXN4 SGCB SGPL1 SGPP2 SGTA SH3BP1 SH3BP2 SH3GLB2 SHF SHISA5 SHLD2 SHOC2 SHPK SHTN1 SIDT2 SIGLEC12 SIGLEC7 SIK2 SIK3 SIN3A SIPA1L1 SIRAL1 SIRAL2 SIRPB1 SIRPB2 SKIC2 SKIC3 SKIC8 SLAMF7 SLC12A5 SLC12A7 SLC12A9 SLC15A4 SLC16A1 SLC17A5 SLC18B1 SLC1A4 SLC1A5 SLC22A16 SLC25A13 SLC25A25 SLC26A9 SLC29A3 SLC2A8 SLC30A5 SLC30A7 SLC35A5 SLC36A1 SLC37A1 SLC37A3 SLC39A1 SLC39A7 SLC39A8 SLC41A2 SLC43A2 SLC44A2 SLC45A4 SLC50A1 SLC6A12 SLC71A2 SLC7A1 SLC7A6 SLC7A7 SLC7A8 SLC8B1 SLFN12 SLFN5 SLX4 SMAD1 SMAD4 SMAP1 SMARCA5 SMARCAD1 SMARCD2 SMARCE1 SMCR8 SMDT1 SMG9 SMIM19 SMIM26 SMIM3 SMPD2 SMU1 SMYD2 SNCA SNRPC SNRPD2 SNUPN SNX1 SNX11 SNX16 SNX20 SNX24 SNX27 SNX30 SNX4 SNX7 SNX9 SOAT1 SORBS3 SP110 SPATA20 SPEN SPG11 SPG7 SPHK1 SPINK1 SPINT2 SPNS1 SPP1 SPPL2A SPPL3 SPSB1 SPTAN1 SPTBN5 SPTLC1 SPTLC2 SQOR SRA1 SRBD1 SRD5A1 SRP14 SRP72 SRXN1 SSBP3 SSH2 SSU72 ST14 ST3GAL5 ST6GAL1 ST6GALNAC4 STAG3 STAMBPL1 STAP1 STARD3 STAT2 STEAP3 STEAP4 STIM2 STIMATE-MUSTN1 STK10 STK17A STK32C STK4 STMP1 STT3A STXBP2 STXBP3 STXBP4 STXBP5 STXBP6 STYXL1 SUCLG2 SUCNR1 SULF2 SULT1C2 SUPT20H SUPT4H1 SUSD3 SYMPK SYNJ2BP-COX16 SYNRG SYTL3 TACSTD2 TAF11 TAF13 TALDO1 TAP2 TAPBP TAPBPL TAPT1 TARBP1 TARDBP TASOR TATDN3 TAX1BP3 TBC1D10B TBC1D22B TBC1D23 TBC1D2B TBC1D8 TBC1D9B TBCA TBCD TBK1 TBKBP1 TCEA1 TCF12 TCF3 TCTN3 TDRD3 TENT4A TESC TEX14 TEX261 TEX264 TFB1M TFCP2 TFEC TFG TFIP11 TFRC TGDS TGFB1 TGOLN2 TGS1 THAP3 THBD THEMIS2 THNSL2 THUMPD1 THYN1 TIGD6 TIMM10 TIMM10B TIMP3 TIPRL TJP2 TK2 TLE3 TLK1 TLK2 TLR2 TLR3 TLR4 TM2D2 TM6SF1 TMBIM4 TMC8 TMCC3 TMED5 TMEM14C TMEM176A TMEM176B TMEM18 TMEM183A TMEM184B TMEM217 TMEM219 TMEM220 TMEM222 TMEM229B TMEM230 TMEM245 TMEM255B TMEM263 TMEM33 TMEM38B TMEM41B TMEM60 TMEM91 TMPRSS13 TMTC1 TMX1 TMX3 TNFRSF10A TNFRSF14 TNKS2 TNNT1 TNRC6A TNS3 TOB2 TOMM34 TOMM7 TOPBP1 TOR1AIP1 TOR1B TP53BP2 TP53I13 TPD52 TPGS2 TPM1 TPM4 TPP2 TPRG1 TPRG1L TPSAB1 TPSB2 TRA2B TRABD TRAF2 TRAK1 TRAM2 TRAPPC11 TRAPPC4 TRIM11 TRIM25 TRIM28 TRIM36 TRIM40 TRIM5 TRIM6-TRIM34 TRIM65 TRIM69 TRIM8 TRIOBP TRIP12 TRPC4AP TSC22D1 TSG101 TSPAN13 TSPAN14 TSPAN33 TTC13 TTC23 TTC3 TTC39B TTC7B TTF2 TTL TTLL12 TUBA1A TUBB2A TUBB3 TUT1 TXN2 TXNDC15 TXNRD2 TYK2 TYMP U2SURP UAP1 UAP1L1 UBA52 UBA6 UBA7 UBAC1 UBE2D3 UBE2E3 UBE2L6 UBE2S UBE2Z UBFD1 UBL5 UBL7 UBN1 UBP1 UBTD1 UBTD2 UBXN2B UBXN6 UCKL1 UCP2 UFM1 UGP2 ULK3 UNC13D UNC93B1 UQCC1 UQCC6 URGCP-MRPS24 UROD UROS USF1 USO1 USP22 USP3 USP7 USP8 UVSSA VANGL1 VAV3 VCAM1 VCAN VCL VCP VIM VMO1 VPS11 VPS16 VPS26A VPS26B VPS29 VPS39 VPS53 VPS9D1 VRK3 VSIG10L VSIR VWA5A WAC WARS1 WASHC3 WBP2 WDFY1 WDR1 WDR18 WDR41 WDR48 WDR6 WDR77 WIPF1 WIPI1 WLS WNK1 WRNIP1 WWP1 XAF1 XPNPEP1 XRCC1 XRCC3 XRCC5 YEATS4 YIF1B YIPF5 YJU2 YME1L1 YPEL4 YTHDF1 YWHAB YWHAG YWHAZ YY1AP1 ZBP1 ZBTB35 ZBTB38 ZBTB4 ZBTB43 ZC3HAV1 ZDHHC13 ZDHHC20 ZDHHC21 ZDHHC4 ZDHHC5 ZDHHC7 ZEB2 ZER1 ZFAND2A ZFAND2B ZFAND3 ZFAND5 ZFAND6 ZFAT ZFC3H1 ZFP36L1 ZFP36L2 ZFP69 ZFP91 ZFPL1 ZFPM1 ZFR ZFYVE16 ZFYVE19 ZFYVE21 ZFYVE26 ZGLP1 ZGPAT ZHX2 ZKSCAN1 ZKSCAN4 ZMAT2 ZMAT3 ZMAT5 ZMIZ1 ZMIZ2 ZMPSTE24 ZMYM2 ZMYM4 ZMYM6 ZMYND11 ZMYND15 ZMYND8 ZNF101 ZNF106 ZNF107 ZNF124 ZNF136 ZNF140 ZNF142 ZNF146 ZNF181 ZNF189 ZNF195 ZNF197 ZNF200 ZNF207 ZNF212 ZNF217 ZNF22 ZNF23 ZNF235 ZNF24 ZNF25 ZNF266 ZNF267 ZNF274 ZNF276 ZNF277 ZNF280D ZNF282 ZNF311 ZNF317 ZNF32 ZNF350 ZNF366 ZNF384 ZNF385A ZNF394 ZNF395 ZNF407 ZNF410 ZNF438 ZNF45 ZNF451 ZNF473 ZNF480 ZNF493 ZNF496 ZNF503 ZNF516 ZNF518B ZNF544 ZNF547 ZNF562 ZNF589 ZNF593 ZNF605 ZNF611 ZNF618 ZNF622 ZNF626 ZNF629 ZNF638 ZNF646 ZNF655 ZNF672 ZNF689 ZNF69 ZNF697 ZNF706 ZNF707 ZNF710 ZNF738 ZNF746 ZNF768 ZNF770 ZNF780B ZNF786 ZNF789 ZNF79 ZNF799 ZNF8 ZNF800 ZNF814 ZNF83 ZNF841 ZNF862 ZNF91 ZNFX1 ZNG1A ZNHIT1 ZNHIT3 ZNRF1 ZNRF2 ZPR1 ZRANB2 ZSCAN26 ZSCAN32 ZSWIM6 ZSWIM7 ZSWIM8 ZUP1 ZW10 ZWILCH ZWINT ZYX ZZEF1
